Paper: PMC12660324
Source: Rummagene, which extracts columns of genes from supplementary tables. Genes are given as human symbols even where the study used another organism, and not in the table's order.

Column: 41467_2025_65669_MOESM4_ESM.xlsx-Sheet1-Gene
Genes (13): EIF4A3, RPS12, RPL18A, AARS1, PSMD4, PSMD14, EEF2, UBA1, HNRNPK, PGK1, PFDN2, CCT3, HBB
